Paper: PMC6451636
Gene lists read by software from the paper's tables and supplementary files (Rummagene). Names were converted to human gene symbols, whatever the organism studied; row order is not kept.

Column: NIHMS79910-supplement-Supplementary_material.docx-2-Gene
Caption: the experiment. Details of all antibodies and flow cytometric analysis are given in the **Supplementary Material**
Genes (15): LTB4R PADI4 CSF1R DEFA4 FCGR3A BPI FPR2 ELANE MPO LTF SLPI SERPINB2 DEFA3 PRTN3 CEBPE

Column: NIHMS79910-supplement-Supplementary_table_8.xls-Sheet0-Supplementary_Table_8_List_of_significant_upstream_regulators_p_0_05_Activation_z-score_2_or_-2
Caption: Several potential transcriptional regulators were identified, the most significant being MKL1, MKL2 and SRF (**Supplementary Table 8**)
Genes (23): PPARG CSF3 TNF SIM1 NOTCH1 SPI1 CCN5 IL6 MRTFB GLI1 ARNT2 NCSTN PTPN11 SRF PPARA IL5 IL2 IL4 EGF MRTFA RUNX1 TGM2 IL1A

Column: NIHMS79910-supplement-Supplementary_table_1.xlsx-MAF_1_not_in_control_exomes-Gene
Caption: myeloid leukemia, n=46, myelodysplastic/myeloproliferative neoplasm-unclassified, n=7, myeloproliferative neoplasm, n=10 and 20 myeloid cell lines (**Supplementary Table 1**)
Genes (34): TTLL12 TOP3B SLC5A4 SLC7A4 CABIN1 BPIFC HIRA KLHL22 PRR14L CSF2RB CYB5R3 MIOX CHCHD10 NEFH PKDREJ GNB1L DRICH1 PLXNB2 TST ELFN2 MOV10L1 CELSR1 NCAPH2 TTC38 TFIP11 PATZ1 CYP2D6 TMEM191B TTLL1 ARHGAP8 VPREB3 SELENOO RANGAP1 CHEK2

Column: NIHMS79910-supplement-Supplementary_table_4.xlsx-edgeR-Supplementary_Table_4_List_of_differentially_expressed_genes_identified_by_edgeR_FDR_0_1_in_CFU-GM_with_PRR14L_knockdown
Caption: expressed genes (22 upregulated and 82 downregulated) were identified in cells with PRR14L knockdown (**Supplementary Table 4**)
Genes (98): COL17A1 OR8G5 MYO6 FCGR3A AGAP2 NBEAL2 CSF1R DACH1 LRCH4 SPI1 DHRS3 MLC1 ZNF446 POLI S100A8 LTB4R WRAP73 JUNB RGL4 GPR157 SLC26A8 DGKZ RGS19 MSRB3 RFX3 BPI FOXO4 PSTPIP2 RNASE2 S100A12 GALNT3 DNASE1 GPR141 FPR2 TSPAN2 CIDEC FBXW9 SLX4IP SERPINB10 CCL18 SACK1D BANK1 ELANE ZYX FN1 ACAP1 LTF PRTN3 ZNF627 BTG2 FCAR HLA-DQB2 TMTC1 CEACAM1 CEBPE RAB37 MS4A3 CLCN4 CORO1A SERPINB2 HES2 FBN2 LPL FCN1 ZNF484 DGKG S100A9 TNFRSF9 ROPN1L ICAM3 RASGRP4 ERG PGLYRP1 OLFM4 PADI4 ADTRP TUBA4A CXCR1 FABP4 GNG12 ATP10A CYBA MME ACP3 MX1 GLDN GPD1 ABHD8 SLPI NFE2 KBTBD7 ADGRG3 MPO CD24 IL1R2 DEFA4 FBXO48 DEFA3
